Source: Rummagene, which extracts columns of genes from supplementary tables. Genes are given as human symbols even where the study used another organism, and not in the table's order.

Genes (244): UCHL3, NDRG4, SART3, SCML2, CDYL2, FARSA, WDHD1, BMP4, TUBB4A, ZDHHC22, TNFRSF13C, CDKN1B, DHPS, ZSWIM9, PLK5, RRAD, UTP4, PIANP, FAABTP, ATL1, SIRPA, CTU2, DBNDD1, INSM1, PPTC7, XBP1, CALM1, SUPT16H, ZNF626, RHNO1, SLC24A3, CACNA1I, SLC6A4, RBFOX3, ULK3, ADRA1D, NLRP2, TADA2A, IGLON5, ZNF213, PITPNM1, KLK7, RSPH14, TMEM200C, CSDC2, SLC12A1, NALF2, NALF1, SCN3B, PIP4K2B, XRCC1, WDR7, CABP1, USP22, CDK8, AKAP1, ELK3, FAM171A2, CEND1, KAT7, RIC8A, IPO5, DNAAF9, ATF7IP2, TPCN2, CCND2, P2RX6, ALG11, INTS6, GH1, ALOX15, SUGT1, SMPD3, LANCL3, TM2D3, PGAM5, DEGS2, FAM161B, SLC23A2, INHBE, SERGEF, KNSTRN, ZNHIT2, NPAS1, PISD, C1GALT1C1, RETREG3, CRHR1, TOMM40, NKPD1, NRIP1, RNF112, SGSH, SAMD14, LMO7, NAALAD2, GLG1, LRRC56, SENP3, NETO2, PRMT8, CATSPERG, GLB1L3, TINCR, EEF2, B4GALNT1, AIRE, ANKEF1, TENM1, SPRED1, ZNF416, SPIN2B, MAP3K14, RUNDC1, PPP1R37, ASPDH, MADD, NOL4, SNURF, ZCCHC3, TESMIN, ST8SIA3, PGS1, CAPN5, SAMD10, ACOT8, PPP1R1A, GOT1, RBM12, RPAIN, GFOD2, KCNJ4, MAP2K4, LEO1, CALM3, POLR3E, MMP24, GABRB3, CUX2, TMEM59L, NPIPA7, CABP7, ASB16, USP25, SHD, GPR173, OPRL1, SH3KBP1, SIK2, AP1S2, STX1B, C19orf12, BTBD6, PHF20, INSL3, EIF2AK4, TRIM72, ISM1, EIF1AD, TTC8, DOK5, PDHX, MICU1, VCPKMT, IER2, TMOD2, CALCOCO1, PCCA, PHKB, ZNF726, ZNF567, PPFIA3, SULF2, BCR, GPR12, LRFN5, WIZ, ARHGEF7, UBE2L3, YWHAB, WIPF2, LOC122526780, C17orf100, ARMCX2, PTCHD1, MAGED4B, FOXRED2, AHSA1, TIMM22, PDHA1, RNF24, SCN2B, TVP23A, ZNF546, CNTN1, LASP1, LIG4, KCTD2, OTUD5, CPLX3, SLC25A17, CACNG5, SHANK1, GLA, ZNF681, SSTR1, TIMM50, ARIH1, CIT, TERF2, SYNGR4, TMX3, TUBG2, NTRK3, SLC35D4, ZMYM3, CPT1C, WDR76, LONP1, RCCD1, DDX6, NPIPA2, PRPH, GPR179, TMUB2, RNF121, DGCR2, KCNN4, PAFAH1B1, TTLL12, CSNK1D, FAM216A, PMM2, RBM11, UPF3B, GID4, TAFA2, GIT2, HAPSTR1, ZNF180, FJX1, EFNB3, CERS3, OTUB2
Column: elife-70779-fig8-data2.xlsx-Raw_enrichment_results-Unnamed_759
Caption: of the adjusted p-value of each term. See also Figure 8—source data 1 and **Figure 8—source data 2**  Enrichment results of the genes in the consensus module (colored ‘turquoise’)

Genes (250): MLLT1, SPATS2, ZBTB7A, TRIM69, CORO1C, FXR2, SH3KBP1, TVP23A, PPP1R9B, WASF3, CDS2, LDHC, CELF1, KREMEN1, CDKN3, LONP2, CDKL1, DEPDC5, NIN, SLC26A11, MED31, CALR, LMNTD2, ST13, CENPN, REXO1, RAB9B, CCR10, ADSL, ZIK1, MACROD2, THAP11, LRRC4C, CHUK, ANO1, KIAA0753, CNMD, KCNB1, KCNJ12, PYDC1, FBXO33, INSM1, ZSWIM3, MEIOC, CLTCL1, LIG4, CBX5, ATRN, CES4A, CRK, RBM11, KLHL34, SOCS7, SAFB, ITGA3, EXOC3L2, SLC25A22, UQCC1, ZNRF1, C19orf12, PDYN, BBS4, MTCL1, RPP25, COPS2, GNAZ, PHF20, NRSN2, FAAH2, TMUB2, TASP1, CDT1, CAPN1, AP1M1, CCND2, UPK2, VAT1, SLC7A4, PRNP, TSPAN9, BICDL1, FAM171A2, PDHA1, NGB, KCNN1, GLTPD2, CDC6, MARS1, SYAP1, DPY19L2, NEDD4L, IGHMBP2, TERF2, ARMCX1, FJX1, RHOXF1, AP2A1, EPB41L1, DDX24, BUB1B, DOK6, BLOC1S3, FDXACB1, FAM234B, MPZL3, LMO7, VSTM2B, ST8SIA3, ZNF223, HAS1, GRIN2A, FSD1, PDXDC1, ANKRD27, TCEA2, GRIA3, NHSL2, RAB40B, CCDC157, BAHD1, CUX2, SLC23A2, ALKBH1, DRICH1, TNFSF9, MTMR4, CBLN4, ARHGDIG, ASB7, NONO, TOMM34, ZNF726, B4GALNT1, ACY3, CBX8, FBXW9, NALCN, PRC1, CLPTM1, USP25, CDR2, PAK1, MPPED1, MYCBP2, WARS1, ITFG1, NEUROD2, CHORDC1, TDP1, PVALB, CRIP2, NPIPA9, PVR, ZNF780B, RAP1GAP2, PPTC7, ZNF263, HAPSTR1, ATP2A2, SMIM45, PPHLN1, PTMS, RMC1, DRG2, SOX1, MPHOSPH8, HOMER3, DOC2B, ARMCX5, STAC2, TMEM143, IRS2, FAM156A, SIRT3, CLEC16A, SPPL2C, IRGQ, EID2B, HEMK2, LRRC4B, SLC35F4, NAPB, ACOT9, YPEL1, TMEM272, CACNG4, HECTD4, CHD3, GLB1L2, SCAF1, TSLIG3B, RAB2B, TRHDE, ZNF668, ARMC7, TUBG1, CST6, CFAP410, CDH8, MAPRE2, SNAP25, BBC3, ESYT1, TIMP2, GAL, LEO1, DET1, STK24, DCAF12L2, PITPNM3, AKAP10, DACT3, JOSD1, YBX2, DUSP14, TTC7B, NF1, MAPK6, ELAC2, ZNF875, MDGA2, SCN4A, CRHR1, KCND1, COQ6, CKAP2, PPP1R12C, ZFP90, GRIN2D, TIGAR, ATXN7L3, GGN, CDK17, AGAP2, ATP6AP2, GABRB3, USP12, DESI1, KLK10, TSPYL2, NRGN, GABRA5, ULK3, UNC119B, MCU, KLK5, PDE2A, CACNA1A, ZNF430, NOB1
Column: elife-70779-fig8-data2.xlsx-Raw_enrichment_results-Unnamed_760
Caption: of the adjusted p-value of each term. See also Figure 8—source data 1 and **Figure 8—source data 2**  Enrichment results of the genes in the consensus module (colored ‘turquoise’)

Genes (254): KPNA2, VSTM2B, CHGB, SPRED3, GSG1, GCH1, KRABD4, KRT222, ATL1, GABRA5, CAMSAP3, RNF41, TRIB3, ISM1, BCR, RAB35, CYTH2, MINK1, YWHAH, CHODL, IRS2, SVOP, ALKBH5, PPP4R4, P2RX5, TDRD12, PGAP6, SPPL3, NRIP1, HCN4, MLLT1, TPCN2, MEIS3, PPP2R1A, EPS15L1, ZSWIM4, KIAA0753, DYRK1B, DUOX2, KCNH3, TOMM40, XYLT2, SLC2A11, XIAP, ZNF793, RGS9, NSF, RBM12, NPIPA5, TIGD3, JPT1, TIGD7, MAPK1, NETO1, AQP11, LRRC36, TUBG2, PKNOX2, STRN4, NIPA2, ZNF134, SPTY2D1, RPS6KA5, CBX4, MAPK6, GPR173, ATF7IP2, BEAN1, FANCM, GEMIN7, GRIN2A, FGD1, ARHGEF17, ZC3H7B, LOC122526780, CTSA, AP2A2, RALBP1, WFDC2, RUNDC3A, CUX2, CLEC16A, LRRC37A, FGF14, RMI2, RFPL2, VAT1L, AP1B1, SYNGR4, GRP, SHBG, ARHGEF7, ZNF180, HS3ST2, APAF1, PIK3R2, TMC2, GABPB1, RNF152, COX10, RPP25, PCSK2, CDC25B, EIF2S3, KIF5A, TRPM2, TM9SF2, SYNDIG1, SYNDIG1L, C19orf12, ANAPC7, RWDD2B, IGLON5, MEIOC, FBXO22, INO80C, AMER1, TCF20, RPH3A, ZNF223, CREB3L3, NCAM2, CNMD, GPR12, SMARCA1, VMA12, SLC35E1, OBI1, TTC36, XPNPEP2, PGAP3, SLC37A4, ECD, PUS7L, ST13, PCDH8, AURKA, TIGAR, ARMH4, NEURL4, DNAAF2, SUGP2, MARCHF9, B3GAT1, RPUSD2, PPM1E, CDS2, CBX8, MPND, KBTBD4, NBR1, SYT5, LASP1, PSMD13, TTC12, SHANK2, NPTXR, TMEM191C, KCNJ12, REPS2, ATF5, P3H3, CRB3, CDH13, RNF215, CALM1, SEC23B, SLC23A2, GAL3ST3, SH3KBP1, MBTPS2, C17orf100, PHKB, PSPN, CDH3, TESMIN, MYCBP2, KICS2, NRXN3, ARSG, DLGAP4, TOX4, MYO15A, TRIM37, PDK2, CNKSR2, MESP1, PDE1B, AGAP2, VPS33B, EXOSC6, ARMCX2, KLK5, API5, TRIM72, RTBDN, CPNE7, BCL2L10, KCNAB3, LRRC4C, MEI1, GAL, CNTNAP1, RTL5, FBXL20, GPRASP1, RASL11A, KLHDC2, KLF16, LOC102724594, RASGRP1, SOCS7, F7, CENPN, ABHD12B, EXOC3L2, SPPL2C, ANKRD29, EPOP, ZNF780A, EPB41L1, ADAM11, MARK4, WDR25, CWF19L1, LRRC37B, PSPC1, AARS1, BRAP, CCNE1, VSTM5, KCTD17, PRMT8, TMED8, NPTX1, SULT4A1, SEPTIN5, N4BP1, KCNC2, FERRY3, SLC43A2, VPS53, RASSF7, GRIPAP1, GABRG3, EDC4, PTGIS, NAPB, TM2D3, QTGAL, SUGT1, ZCCHC18, RAD23A, ZNF843
Column: elife-70779-fig8-data2.xlsx-Raw_enrichment_results-Unnamed_761
Caption: of the adjusted p-value of each term. See also Figure 8—source data 1 and **Figure 8—source data 2**  Enrichment results of the genes in the consensus module (colored ‘turquoise’)

Genes (248): PIP4K2C, ANKS1B, SKA3, AARS1, STT3A, FOSB, RAPGEFL1, EFNB3, ANKRD27, NLGN2, FKRP, TESMIN, DTX1, FLT3, FAM168A, CMIP, KRTAP5-7, CITED1, DRD2, API5, SF3B2, GGA3, GNB3, ARSG, GLOD4, NMT1, ANO1, NCAM2, PARP11, CBX4, LRRC37A2, PTGES3L, HSD11B2, TRIM37, USP12, PTPRA, TNFRSF11A, DAAM1, SEC14L4, TUNAR, MUC6, CSTF1, SREBF2, CLEC4G, EARS2, ATF7IP2, NACC1, PCCA, CMTM1, CBLN1, MED26, CCNE1, MED31, LOC122526780, CAPN12, SMG8, VAC14, KRABD5, SNN, TUBB4A, C19orf12, SLC39A6, CCR10, RADX, COG1, PSMD3, BAIAP2, PKP3, ASB12, KRT23, PANX1, DISP2, RRP7A, TMEM25, MAP3K10, NDRG3, DEAF1, SARM1, ARHGAP36, GPN3, NAA20, KLHL34, UBE3B, PIGQ, ALOXE3, SIRT4, IGSF22, ZNF335, CCDC120, GRIN2D, NPTN, APBA2, LPIN2, TSPYL2, TANGO6, NHS, CACNA1G, TTC7B, RMI2, MC4R, PDCD2L, NECAB2, KCNC3, ZNF587B, REM2, PLXDC1, PHF20, OBI1, SGSH, CDS2, SCAMP5, XPOT, NRG4, ARHGEF7, CHGB, SAMD14, CSNK2A1, USP25, SLC8A2, SLC25A45, BRAP, SV2B, RHOT1, FAM171A2, UBE2L3, GPRASP2, WNT8B, GPR68, RAB3A, DBF4B, NIN, VCPKMT, SLC25A23, FARSA, SLC35E1, ENTREP2, IGHMBP2, DDX28, ZNF843, OCRL, CCT8, ARL17A, TUBGCP5, FSIP1, ALKBH5, KCNG2, GALC, ADPRHL1, PVR, ACOT8, TMEM117, PPP6R1, SYNGR1, CDYL2, PCDH8, B4GALT5, BMERB1, FBXO34, AFG2B, LMTK3, PRPF40B, DLGAP4, ZNF521, CAMKK2, PSPN, ZNF546, VSIG10L, ARMC6, ZNF235, GNB5, NOS2, CSNK1G2, RAD51, TEX29, SLC9A7, KLHDC2, GNB1L, MDGA2, SEMA6B, SSTR3, ENTPD6, HYOU1, SYN3, PTCHD1, BMP2, FSD1, PNPLA5, RILP, WNT3, CAPS2, MAGED2, CACNG5, ANKRD52, PPP1R37, TXNDC16, BEGAIN, AP5S1, TEF, NEFH, ATP2A3, GRIN2B, DMXL2, CYP27B1, SUMO3, MIEF2, LTBP2, FAM180B, ADAMTS5, SPATA2L, RAD51AP1, ZNF649, ARL4D, PRKCG, CNMD, MAP7D2, GDE1, OR2C1, IQSEC3, C17orf107, ARHGDIG, TEKT5, VAPA, HSD17B12, DNAJC9, HS3ST3B1, CLPTM1, RSPH14, TOM1, HECTD4, PIP4K2B, LASP1, CABIN1, PDK3, TEX30, PPP1R1A, KCTD14, SAMD15, NRIP1, SEC23B, ASGR1, NDFIP2, PALM3, BEX5, MESP2, TASP1, DCAF12L2, RANGAP1, OLFM4
Column: elife-70779-fig8-data2.xlsx-Raw_enrichment_results-Unnamed_762
Caption: of the adjusted p-value of each term. See also Figure 8—source data 1 and **Figure 8—source data 2**  Enrichment results of the genes in the consensus module (colored ‘turquoise’)

Genes (251): RASL11A, DCUN1D2, HAS1, CFAP61, MOCOS, ALKBH1, CALB2, MEIOC, SLC35F4, TVP23B, DLK1, GPR83, ERC1, TNFSF9, ZNF181, CDH13, MYO5A, LZTS3, MAGEL2, NKPD1, SNN, DLG4, GIT2, TXNDC11, VAC14, RNF152, CMIP, ANKRD52, CAMTA2, PVALEF, OSBPL8, MED26, RAB6A, GPR137C, CHTF8, RNF157, SLC25A42, HSD17B12, CACNG8, NPAS1, CRB3, ELFN2, KRTAP5-8, MSL1, TIPE1, APP, HEATR3, HECTD4, TSC22D3, EPS8L2, THOC5, MACROD2, DESI1, GDPD1, NDUFA9, C1QTNF4, HNRNPL, SPATA2, H2AJ, NAP1L2, MBTPS2, RPRML, HIF1AN, SPATA7, YPEL2, TBC1D16, FBXO22, TPCN2, ATL1, HS6ST2, ARHGEF25, TNFRSF13C, NAPA, PGAP6, CTXN2, ADAM11, NSMCE3, UBE2G1, NALCN, SLC24A3, ST8SIA2, RBM23, DUSP3, ZSWIM3, NLK, TMX3, PRKACA, CS, VCPKMT, PDK3, GNS, CACNG4, PCDH8, MBTPS1, BEX1, PPP1R9B, FAIM2, SLC5A2, GDPGP1, MRPS16, TXNDC16, MGAT3, DDX54, DSN1, CD276, RNF34, AKAIN1, HES7, RAB37, CNTNAP1, ADORA2A, DBP, ESYT1, YBX2, ARMCX5, RUNDC1, LYSMD2, USP51, OCRL, SLX9, BRSK1, NDFIP2, SLC35E4, LARGE1, CCNE1, DPF1, TSHZ3, RMI2, PDE4C, ESRP2, KRT17, MPND, RSPO4, SOX1, SSTR2, CMTM4, PSMD11, USP25, RPA1, TMEM266, SACK1G, CALR, ZNF174, TEX29, LRRC56, KCTD1, SLC66A2, CHGB, BMP2, ASPDH, SLC25A23, GEMIN7, CHD3, RPH3A, PPTC7, CA10, ZNF229, VPS11, CNKSR2, TDRD12, DNAAF2, SENP3, TVP23A, OPA3, THUMPD1, EFNB2, DBF4B, CCND2, ATP6V0D1, ZNF814, TGFBR3L, ACBD4, KNSTRN, ZNF610, RAB40C, UTP14A, C14orf132, FANCA, RTN2, ZNF267, CHRNA7, MAP3K10, LASP1, GCHFR, CCDC88C, SCYL1, C17orf100, ZNF286A, RPS6KA5, PYGB, CACNB1, SLITRK1, CYTH2, MRM3, GARIN5A, GATC, RTL10, PTPN5, IGHMBP2, NAPG, TOMM40, SLC26A11, LANCL3, ALG8, IRF2BPL, PNPLA3, SLC38A1, PACS1, CDK16, HYLS1, METTL1, CD82, SHANK2, GINS1, ZW10, TTC9B, RAI2, TOLLIP, SACS, ZC4H2, BLTP3B, TOX3, TMX4, IER2, NCAM2, DDX6, TMEM38A, MAGIX, WNT3, RASD2, TTLL1, PABPC1L2B, UBFD1, SLC12A5, IQSEC2, ZC3H7B, GNAZ, DLGAP4, MTUS2, YPEL1, CDC6, NDRG3, BTBD2, TIAM1, ZNF615, USP5, KLHL1, JKAMP, GPR176, RAE1, PANK2
Column: elife-70779-fig8-data2.xlsx-Raw_enrichment_results-Unnamed_763
Caption: of the adjusted p-value of each term. See also Figure 8—source data 1 and **Figure 8—source data 2**  Enrichment results of the genes in the consensus module (colored ‘turquoise’)

Genes (253): PLCB1, BCR, HSP90AA1, SRC, ARHGAP36, FLT3, CACNA1A, RAD23A, TINCR, TUBB4A, ENO2, NEXMIF, MIS18A, DOK6, PHLPP2, NPIPA7, ADPRHL1, RITA1, HAP1, ZNF821, SYT1, RNF41, KATNAL1, RPRML, TSHZ3, FLRT2, BAHD1, CARMIL2, CD82, KDM2B, SPIRE2, BRSK2, SEPTIN3, PPP1R37, FSCN2, LMTK3, MAPK1, LMNTD2, ZNF597, ZC3H12B, PAK3, PPME1, CTXN1, RNF24, ACTR6, BLOC1S3, CDKL1, PLXDC1, SEMA4G, GNAL, TOM1, CDH22, WBP11, HAPLN4, NIPSNAP1, PMEPA1, TTC8, GALNT8, VAMP2, TMX4, ATP2A2, TMEM266, NIN, FXR2, FAM174B, OPA3, SLC25A14, EFTUD2, PRPSAP1, MZT1, NEURL4, FGF14, F7, ADAM11, GPR137C, UPK2, ZDHHC13, ZNF528, INSYN1, TIMM22, TDRD12, ASPDH, SLC1A6, XYLT2, TCEAL1, SPINT2, PIWIL4, SCG5, RHBDL1, OCEL1, CIPC, GSKIP, REXO5, RNF112, KLC2, HPRT1, HSDL1, STAC2, MPP2, PEAK1, SREBF2, FXYD7, GAS6, SNRPN, WIPF2, ZXDB, CLEC16A, TMOD2, DHX40, TOX3, USP35, APP, KRTAP5-9, KRT23, SEMA6B, SNN, CHP1, PCDH20, FAAP24, DDX25, CDK5R1, EIF2S3, DPAGT1, TMEM38A, UTP4, WIF1, KRTAP5-8, CDH24, CDH2, CACNG1, SGSH, IL11, RUSF1, KCNAB3, GOLGA8H, MBOAT7, TIGAR, DSN1, CA11, DACH1, XKR7, PLA2G15, PABPC1L2A, ZNF180, SLITRK5, TIAM1, CABP1, SLC47A1, RBFA, SNX32, AP3D1, NALF1, GPR68, NPTX1, C11orf71, MAGED2, UNC13C, FBXL20, TSPAN18, EIF2AK4, RPGRIP1L, ARVCF, ANO1, PTCHD1, HIPK4, TRMT6, YPEL2, ZFP3, ADARB1, CCNP, NECAB2, TMEM74B, YBX2, CDH7, VMA12, ZSWIM9, ZNF615, FBXO27, ADNP, FHOD3, MCOLN1, BRAP, SYP, KLHDC2, CPAP, SLC12A1, AMIGO2, PDXP, MIEF1, DMWD, PPP3CB, GNPNAT1, USP11, TM9SF4, CDH13, ARMH4, HEXIM1, ZSCAN1, ZC3H7A, MIP, ZNF774, TSPAN7, REX1BD, RTN4RL1, OSBP2, TTLL12, CA7, DDRGK1, KCNA1, SPNS2, PIGQ, CHODL, XK, TPCN2, RTN1, AMFR, BECN1, RTL6, PCSK2, WNT5B, CRB3, RTN4RL2, EPB41L3, TRIP11, UPB1, CTSA, HUNK, INSM1, TOM1L1, VPS35, TTC19, GEMIN7, CFAP61, ZNF28, SLITRK1, CS, KPNB1, VAT1, DTX1, GATD1, ATP23, FADS6, FOXRED2, COG1, UNC119, DCTN5, GPRASP1, TXNDC11, ALDH1A2, MEIS3, RACGAP1, SCML2, TEF
Column: elife-70779-fig8-data2.xlsx-Raw_enrichment_results-Unnamed_764
Caption: of the adjusted p-value of each term. See also Figure 8—source data 1 and **Figure 8—source data 2**  Enrichment results of the genes in the consensus module (colored ‘turquoise’)

Genes (249): DHDH, CEND1, SGSM2, RASD2, MOB2, DDX54, GPRASP2, WDR24, RASSF7, GPATCH1, PCBP3, TM6SF2, SULT2B1, BCL11B, PGAP3, PLD6, JSRP1, ADISSP, RMI2, MEAK7, BMP4, RAB22A, CATSPERG, CCDC88C, C2CD2L, RAB40C, OTUD7A, NIP7, CYGB, SLC47A1, ANO1, PEAK1, CHAMP1, ZNF41, NECAB2, KLHL10, PRR36, ITPKA, DCUN1D2, NUP88, BUB1B, NACC1, PDXP, TBKBP1, CHGA, PDZD7, TMEM200C, CACNA1F, FTO, SLC7A6, MPPE1, MYPOP, ADRA1D, DMKN, TMEM106C, ELAVL1, SYNGR4, HLF, SIN3B, KRTAP5-9, ARHGAP36, NKPD1, SLC8A2, LEO1, PLD3, URB1, LENG9, EFNB3, NF2, ANKRD27, SLC16A7, UBE2L5, ADAMTS5, MAGEE1, DCX, CACNA1G, SGSM1, ASIC2, DACH1, SEZ6L, ASIC1, SLC12A6, SLITRK5, PPP1R37, DYNLT3, RNF121, QPCTL, UBE2S, GRIP1, PLCB1, MBTPS1, RPH3A, LYSMD4, RHOF, TSPAN7, TMEM63C, PTGIS, TIPE1, TUBB4A, SLC26A11, YPEL4, ZNF821, TEX30, CACNA1I, NPIPA9, USP51, ACBD4, HUNK, RTL8B, SLC35G6, ABHD8, MZT1, SLC37A4, SLC7A8, PSMD12, FBXL20, INSM1, NNAT, ABR, KIF3B, PPP2R1A, SYNDIG1, BFSP1, C11orf68, ZC3H7A, CLTC, SIX4, NUP50, RSL1D1, TP53TG3D, B4GALNT1, CADM1, SPTBN4, TSPAN18, TCF25, RAB37, TANGO2, CDC6, LDAF1, AKAP8, TNFSF9, LRRN4, DACT1, DUSP3, AR, DOK6, SESN3, RPGRIP1L, GCAT, PVR, ALOX12B, SLC2A11, LINGO1, ALOX15, TMEM59L, PARD6A, HAP1, FAM222B, NARS2, KPNB1, LONP1, CASK, BAIAP2, MYZAP, KCNA1, NETO1, NELL1, TP53I11, ANO4, FBXL14, FMNL1, LRP3, CDON, CNIH2, HS6ST3, PLBD2, ANAPC7, CACNB1, SPRYD4, KCTD2, CLSTN3, STK26, FERRY3, RIT2, ADNP2, SARM1, SHANK2, DHX40, KCNG1, ARHGDIA, EXOC3L2, UNC119B, DESI1, MTUS2, ABHD12B, TDP1, SULF2, ACOT9, B4GALT6, KCNA5, LSM12, VSTM2L, PTGES3L, FKBP1A, IFT38, TNFRSF13C, CCDC32, CAMK2G, ZSWIM4, DUT, ATL1, LIG4, EFTUD2, CHP2, TNK1, ANKRD52, LRRC4B, DRG1, LIN7A, LRFN1, RERG, GLG1, ORC6, ZC4H2, STOML1, ZNF584, CDKL5, RCCD1, SULT4A1, GABRB3, NAP1L2, PPM1F, PFAS, ATP8A2, RORA, ANKEF1, C20orf203, ZNF468, AKAP10, ZNF845, P4HA3, KLF5, RAB9B, GNPNAT1, RRAD, ZNF839, NUDT21, TTLL1, NCAM2
Column: elife-70779-fig8-data2.xlsx-Raw_enrichment_results-Unnamed_765
Caption: of the adjusted p-value of each term. See also Figure 8—source data 1 and **Figure 8—source data 2**  Enrichment results of the genes in the consensus module (colored ‘turquoise’)

Genes (248): PITPNB, WIZ, TP53I11, LINGO3, CALM1, EDC4, PAK5, ARSG, PRKCB, PSMD3, CYP1A1, ADSL, FBXL16, NPTX1, RSL1D1, SFXN3, SLC2A14, BLOC1S3, DTWD1, RNF121, DZIP1, DEAF1, OGFOD1, SLX4, GPN3, CABP7, PPFIA2, TIMM50, TDRD12, MINK1, TMX4, TTLL12, AGAP2, GDE1, PARP2, RAD51AP1, CERS3, SLC7A1, ACLY, SCG5, KPTN, TENM4, GNAO1, SLC16A2, TRPC5, IRS2, B4GALT5, NGB, CILP2, VPS35, HAP1, ZNF324B, KAT14, MARK4, VAPB, TTI1, PROSER3, KRTAP5-8, IER2, KLF5, LHB, SYNJ1, LRTM2, SLC9A7, MAFG, USP10, STAC2, ANO5, ZNRF1, SYNDIG1, PSMD7, PPP1R3F, PWWP3B, GABRA5, CCDC188, KRTAP5-7, CNTN5, ARK2C, KLHL26, ARMC7, C20orf203, TRAF3, PJA1, HDIP1, RITA1, USP22, HEXIM2, SMPD3, CACNG2, DTX1, GAREM1, SPPL3, PRR14L, APMAP, GALR3, ADORA2A, HSPH1, PDE2A, SLC25A22, PTPRO, AP3M1, AKAP8, PTGR3, BCL7A, MCOLN1, ZNF610, LPCAT4, PDHA1, GLS2, HINFP, C2CD4C, TRIM9, SMARCD1, PRNP, TOMM40, GRIN2D, LINGO1, GGN, GPI, HYOU1, SLC32A1, LANCL3, SLC38A6, TSPAN7, MOAP1, B4GAT1, FLOT2, DISP2, NOVA2, HS6ST2, CYP46A1, PPM1H, PVALEF, CHD3, RORA, BMP4, PPP1R3E, MMD, CDC25B, SMIM10L2B, ARHGAP28, TIAM1, SPRING1, CA4, NMT1, EFNB2, UCHL3, POLR2A, IDH3A, CBLN2, ATP9A, DMWD, TMEM132E, SIRAL2, OXGR1, GNPTAB, SHANK1, PGM2L1, SLC38A8, CRK, IFNAR1, TBKBP1, ZNF845, SENP3, MRTFB, TNFRSF13C, EIF1AD, BEX1, LTBP4, DAAM1, RDH13, RNF6, MC1R, CRYM, VPS33B, PGK1, VAMP1, RPUSD2, MAP3K14, FLCN, PRDM11, SNAPC2, MPP3, COL6A1, TNFSF9, DUSP8, ALOXE3, NIN, DDA1, HSDL1, CS, STK26, MRPL10, G6PC3, RANGRF, OCEL1, ELK1, PTPRS, CDKN3, CLP1, MIS18A, KCNB1, ZPR1, RUNDC1, CA10, SNN, TAFA2, DBP, RPUSD4, MXRA7, LTK, MZT1, KRABD4, AFG3L2, FADS6, SLC35G6, APP, RPAIN, FTO, SLC25A41, PNPLA3, GAS6, ADAMTS10, YEATS4, MYADM, PSMC1, MNT, SMIM45, EXOC3L2, CES4A, MAPK6, TERF2, RHBDL1, CLTC, RSPH14, ASPHD2, HEXIM1, SPIN3, SP6, COL2A1, TRIP11, ISM1, TLN2, KCNA5, CCDC106, PDYN, DNMT3B, LRP3
Column: elife-70779-fig8-data2.xlsx-Raw_enrichment_results-Unnamed_766
Caption: of the adjusted p-value of each term. See also Figure 8—source data 1 and **Figure 8—source data 2**  Enrichment results of the genes in the consensus module (colored ‘turquoise’)

Genes (250): RTN2, SLC9A5, EPN1, AP2A2, ADAD2, AMFR, NOTUM, MAP3K14, ZNF324, GART, KRTAP5-1, PLBD2, MPPED1, CYP27B1, EPS8L2, DDX54, AMN, LSM12, VAMP1, SSTR2, SELENOV, MARK4, SNAP25, CAMKK2, PNMA8A, UBR7, ARHGEF17, ZCCHC12, TRPC6, CACNA1H, CACNG3, PNMA8C, CERK, ZNF317, HS6ST3, PARVB, SYT13, SLC32A1, GPC3, ATP6AP2, HROB, CDK16, SAFB, CSNK1G1, VPS11, ZNF528, PBX4, ZMYM3, NETO2, SEH1L, ZNF630, NOL4, KCNMB4, HEXIM2, KAZALD1, SVIP, SP6, GJD2, KCTD2, MIP, FANCF, NDUFA9, CDS2, ZDHHC5, CDC50B, TBC1D8B, TCF20, RLIM, HLF, FTCD, SLC2A3, USP27X, MAPT, FBXL20, PTGIS, SPATA2, IDH3A, RNFT2, RNF121, RAPGEFL1, KLHL33, SPRED3, ZFP1, ANKRD42, CORO7, CAMTA2, ZSWIM4, SRPRA, EXOSC6, KCNH4, ADAMTS5, FSCN2, GNAZ, MRPL10, EDN3, GPI, ORC6, SCO1, RTN4R, PDCD2L, MED9, TLN2, LMO7, DPY19L2, PANK2, PPP1R16B, TUBB4A, NETO1, CA11, ZFP64, LGMN, SMIM45, PLEKHA5, EXOC3L2, FXYD2, HDX, STK35, TMED8, PTPRM, PITPNM3, GSPT1, GCHFR, ZNF830, IFFO1, RAP1GAP2, DNAJA4, KLK5, B3GNT4, NBR1, CCDC157, PNPO, SLC27A2, SENP3, CTXN1, GNAO1, UBL3, AP1M1, DDX28, ABHD12B, NUMBL, NALF2, PTRH2, BCAS3, UCHL3, EGLN2, POLD3, EPS8L1, TMPRSS6, EML1, SHC2, CHAMP1, SLC5A3, TXNDC16, XBP1, FAM216A, PDE2A, LMAN1L, KCNJ12, SLC25A17, DNMT3B, CAMSAP3, POLR3E, GGT7, THUMPD1, CACNA1C, GABRG3, PVALEF, NOS2, SH3KBP1, GNG7, SPIN2B, MN1, CRTC1, CDKN3, CLPTM1, C19orf73, SLC6A15, MSL1, TUBB3, PPM1H, NOG, BAHD1, PARN, MFSD11, ARL2BP, PPP1R12C, CST6, ZFP90, KIAA0513, SLC22A17, DHRS13, FXR2, TTC7B, CALM1, LIG4, ACBD4, GPATCH1, DEPDC5, WASF3, NPHS1, ARHGEF7, DYNLT3, PLCB1, HUNK, SGSM1, SYNJ1, GTPBP3, SMIM10L2A, FBXL16, PRDM11, RPA1, CSRNP2, UNC119, B3GLCT, PARPBP, POLR3F, SLC29A2, ABCG4, ENTPD6, JPT1, ST8SIA5, SLC9A7, FMN1, BCL2L10, DBP, RAP2A, ZC3H7A, GLG1, PFKM, PRKCG, KRTAP5-8, ZNF503, ST8SIA2, MCOLN1, KCNG2, ZNF385C, TASP1, ZNF541, MBTPS1, ACLY, ABHD8, TM2D3, ANKRD54, HES7, PTGES3, KLF5, TCEAL1, VPS39, JKAMP, GCH1
Column: elife-70779-fig8-data2.xlsx-Raw_enrichment_results-Unnamed_767
Caption: of the adjusted p-value of each term. See also Figure 8—source data 1 and **Figure 8—source data 2**  Enrichment results of the genes in the consensus module (colored ‘turquoise’)

Genes (252): PYGB, MCF2, ESRP2, MYADM, KCNH4, SAMD15, TSC22D3, SEC23B, SCEL, URB1, GGT7, ZNF407, SHISA9, ZNF181, RNF121, ELAVL1, BCAS4, PRIM1, TPM1, IPO5, RTN1, ACTR5, NONO, LRRC36, AKAP8, MPP3, YBX2, ZFP3, MAPRE2, MOAP1, CMAS, SEZ6, DNAJA3, LAMP5, KCNMA1, EIF5, SVIP, GNG13, MUC6, GRIK5, PPFIA3, BTRC, METTL2A, PNMA8B, SP6, MACROD2, MMD, HRK, LENG9, CASK, FOSB, SSTR3, TMEM97, AP1G2, XPOT, RNF215, MARK4, DDA1, CX3CL1, IFITM10, ARHGEF17, SOX1, REXO5, MTFMT, GCH1, RPS6KA5, AARS1, CHAF1B, CAMSAP3, EGLN2, NPIPA2, B4GALT5, HSDL1, MAP7D2, LMO7, TSPAN19, ARHGDIG, PTPRA, ZNF562, XKR7, GATD1, ZC3H7B, MMP24OS, ZXDB, CHRDL2, PROSER3, YWHAH, RTN4RL1, ADRA1D, UBE2Z, TAFA5, APPBP2, ARHGDIA, DYRK1B, SPRYD4, NT5DC3, ASPHD2, DEF8, ARMC7, PTPRR, HS3ST2, PPP1R12C, LRRC37A2, PARP2, USP11, FOXJ2, CRABP1, MAP1S, FOXRED1, FXR2, SF3B2, CPLX3, CDK16, DGKE, KATNAL1, VPS18, PGAP3, NOS2, TTC7B, LONP2, KCNA1, ZBTB45, CHGB, SYT13, FAM168A, HPRT1, UNC79, CRHR1, GGA3, TPSB2, PGS1, SLC35C1, PIANP, NEXMIF, ZNF106, NFE2L1, PWWP3B, KREMEN1, DPAGT1, KIRREL2, IFFO1, TXNDC16, EPS15L1, NUDT21, SPRING1, VPS33A, RRP7A, PCNT, SLC16A8, EFNB3, CDH3, GPR137C, DLG3, LRP3, KLK7, RAD51, RNF26, LHB, SLC35E1, SHISAL1, CTIF, RAC3, RITA1, PPTC7, MLX, CCDC34, NUDT10, GSE1, G6PC3, PORCN, ZNRF1, OXGR1, MLLT1, DPY19L2, SLC66A2, OPA3, XBP1, CLEC4G, GART, ZNF219, RAPGEFL1, ALDOC, CDIN1, APBA2, ISM1, PFAS, RSL1D1, LSM14B, SEPTIN6, AMFR, POU6F1, VAT1L, MTHFD1, HEMK2, RNMT, RNF34, GABPB1, ASB16, SCARF2, SYTL2, MYO16, LPCAT4, ZSWIM9, MEAK7, MN1, PDCD2L, ADPRM, PNPLA5, DIRAS1, HEXIM1, WDHD1, COG1, GEMIN7, WIPF2, TOM1L2, ATP23, RAB12, DNAJA4, CAPN12, LYSMD4, CCDC184, GPR12, EIF3L, ZNF93, FXYD6, TSHZ2, CALM3, MADCAM1, NPAS4, DEGS2, CEP126, ZNF582, ZNF711, FMNL1, TULP2, SACK1D, NETO2, BTBD18, VAMP2, FKBP4, UCHL3, TSPAN7, SYT5, CACNG7, PDE2A, P2RX5, SUGP2, RAD51D, GNB5, ZKSCAN2, FRY, ZNF385C
Column: elife-70779-fig8-data2.xlsx-Raw_enrichment_results-Unnamed_768
Caption: of the adjusted p-value of each term. See also Figure 8—source data 1 and **Figure 8—source data 2**  Enrichment results of the genes in the consensus module (colored ‘turquoise’)

Genes (253): SLC17A7, ZNF667, STK24, ZBTB25, PDE2A, PITPNM3, ZMYM3, DACT3, VMA12, CRABP1, CHAC1, INO80C, FAM168A, RAB6A, WARS1, TM9SF4, RPS6KA5, ENTREP2, XRRA1, HSP90B1, GNS, PHOSPHO1, FAM222B, SPAG4, ARL17A, ZNF554, FBXW8, WDHD1, SUPT16H, NOMO1, TRMT61A, DRG2, GRIN2D, CACNG8, CHM, MTCL1, EBP, PIN1, GCHFR, NUDT21, FBXO31, TBC1D8B, SEC14L4, GRB2, CYP24A1, CALM3, PELI3, DPCD, LIN7B, GSPT1, DMKN, SLC16A8, KDM2B, ME3, PIANP, KL, UBE2L5, CRY2, TOP1, GIT1, TIRAP, ADNP, USP12, CASK, RTL8B, SLC16A7, ADAD2, MAP3K14, GLS2, ELFN2, GPI, ASB12, UBR7, USP10, USP2, PRR36, NAPB, SAMM50, ATP6V0A1, HNRNPL, ZCCHC3, NFE2L1, IL17RA, SLC35E1, MEIS2, TMEM38A, CUX2, PSMC4, USP31, SLC35C1, SLC9A7, C2CD2L, GALR1, RNFT2, CAMKK1, KLHL22, GNRH2, ARMC6, KCNG1, MMP24, RBFA, DCUN1D2, ZNF559-ZNF177, CCDC34, C1GALT1C1, PABIR2, IRS2, KREMEN1, RDH13, GTPBP3, ZNF628, TANGO6, JPH4, ITFG1, RETREG3, ST8SIA1, FMNL1, SLC5A3, BAIAP2L2, TAC3, MYO5A, ZFP1, TRHDE, TIMP2, HCN2, MRTFB, HDAC5, PTMS, NUDT11, HERC1, WIPF2, OGFOD1, CDYL2, GPR137C, KANSL2, CDIP1, ZFP91, AHSA1, AP2B1, LHB, NPHS1, AKAP1, KICS2, ITFG2, SHBG, PACS1, CEND1, LRRC57, ZNF41, RAB37, PCSK2, RTN2, RANGRF, FBXO34, LDAF1, PDCD7, KLHL33, NOG, DMXL2, KCNAB3, POLR2C, CACNA1H, RAP2A, NEFH, PAK5, MEI1, CNKSR2, USP11, SIX4, ZNF181, TRMT6, PITPNB, PRKCG, PFAS, PPP6R1, PARN, RTL6, RFPL2, ATP6V0D1, GNPNAT1, ARHGAP44, SLC7A6, FOSB, HS3ST4, PLBD2, ZNF574, PGAP6, INSL3, PSPN, KLK10, SLC4A8, UBE2Z, JPT1, PRNP, TTLL1, SYNJ1, ALG12, ZNF682, DENR, MN1, FAM90A1, B9D2, METTL15, SCN4B, CDC6, MSL1, HRH3, LRFN3, ULK3, OTUB2, TMUB2, GPR68, OBI1, TLK2, RMC1, KITLG, RTL5, PACSIN2, QPCTL, MAFG, MYCBP2, CTSD, ZDHHC15, UBE2I, CHD3, BIRC2, TOLLIP, AP1M1, MPP2, CLEC4G, N4BP1, CDIN1, LMO7, CHRNA3, PPP1R16B, SIM2, DUS1L, SGSM2, LDOC1, NEURL4, ST3GAL2, ARHGEF17, MAPT, KCNA5, NANP, POLR3A, DYM, RWDD2B, ACSL4, BLOC1S3, CERS3, NAB2, TMEM97
Column: elife-70779-fig8-data2.xlsx-Raw_enrichment_results-Unnamed_769
Caption: of the adjusted p-value of each term. See also Figure 8—source data 1 and **Figure 8—source data 2**  Enrichment results of the genes in the consensus module (colored ‘turquoise’)

Genes (254): WDR25, TBC1D30, ICAM5, MOCS3, ALOX12B, NRIP2, SCN2B, NUP50, FHOD3, CARMIL3, HAS3, KIRREL2, NOTUM, SLC9A7, MYCBP2, SLC38A6, FAM168A, FGF8, PDXP, NUP93, NXPH4, ELAVL1, RUNDC3A, GGA3, NSMCE3, MNT, PPME1, DLG3, FTSJ1, ACVR1B, PHLDA2, TPSB2, PHOSPHO1, C19orf73, GSG1L, B3GLCT, SYN3, ELAC2, MAP3K14, RHOV, RHOF, RTL6, LIN7B, PCDH19, NEU3, RASL11A, SLC25A22, MARK4, ABCB9, IPO5, UBOX5, PRMT5, PDGFD, KCNAB3, CDK16, THY1, CHP1, PRDM10, BRSK2, MAGED4B, SYT5, SPRED1, MBOAT7, NRSN2, ASB7, FXYD7, CYTH2, PDXDC1, HRK, TAFA2, NXPH3, MOV10L1, UNKL, NBEA, SARM1, CYB561, SNAPC2, ARL17A, MAGEE2, SLC35F4, RAB11FIP3, GAS6, UNC13C, IGLON5, CD27, PIP4P1, TANC2, C2CD5, GPR162, TBC1D25, CRYM, KCNA4, ATP9A, SCAF1, ARHGEF7, KIAA0513, KLHL34, TGFBR3L, RINL, DNAJC28, TTLL12, OGFOD1, PHKB, SYNE4, DEDD2, DOK5, QPCTL, TESC, NOMO1, TTC39C, MED26, COASY, LRRN4, TUBG1, DPP3, MTMR4, FADS6, PI4KA, EVPL, RTL9, IL34, APMAP, HAUS2, SIN3B, ATP2A3, TMEM184B, SPRING1, PRMT7, EPS15L1, CCDC88C, KLC2, TMEM121B, PTGES3, M6PR, ZNF556, ARHGEF17, CCL3, NUDT4, SYN1, CBLN1, NDFIP2, GPR68, ALKBH5, RLIM, EIF5AL1, SACK1D, UBE2Z, CHORDC1, ZNF41, CANT1, CACNB3, CDC6, DYRK1A, BRSK1, DBNDD1, FLOT2, NDEL1, PITPNB, HINFP, PTPRT, ZNF780B, PTMS, OSBPL8, SLC25A23, TNK1, LYSMD2, ANKEF1, DGKE, NSF, MAGEC3, NRXN3, NAB2, MCTS2, SLC23A2, PROSER3, FAM219B, CRHR1, XPOT, SREBF2, RANGRF, TTC3, METTL15, JPH3, RBM12, KIAA0753, TTLL1, VAT1L, CCT8, ASB2, ATP1A3, OPA3, HECTD4, G6PC3, MAPK8IP1, MYADML2, CSNK1G1, POLRMT, PARN, DNMT3B, THOC5, BFSP1, SIM2, RTL8C, MEIS2, MGRN1, WFDC1, EARS2, CRY2, CCDC106, ZNF626, SCEL, DDX24, RTL5, PCCA, DNAJC5, ZNF562, LIPG, GLT8D2, CCDC86, FASN, P3H3, RASL10A, POLR3F, KRT222, CHRNA5, RAB6A, PEG3, CACNG8, CTCF, RASGRF1, FBXO34, PIK3R2, TSC22D3, SLC66A2, ADNP2, CENPN, DACT3, DOK4, SHISA9, BAG5, CORO6, CILP, BORCS8, HROB, AKAP5, GRIA3, SEC14L6, GNPNAT1, DMWD, UNC13A, RAPGEFL1, BMP4, NAPG, STRN4
Column: elife-70779-fig8-data2.xlsx-Raw_enrichment_results-Unnamed_770
Caption: of the adjusted p-value of each term. See also Figure 8—source data 1 and **Figure 8—source data 2**  Enrichment results of the genes in the consensus module (colored ‘turquoise’)

Genes (255): PPME1, FBXO31, PNMA8C, VPS18, TXNRD1, MPZL3, WIPF2, PPP1R13B, TAMALIN, ARMH4, SLC35E4, DOC2B, CMIP, SYT1, HES7, SNAPC2, ADNP2, NOTUM, SLC35E1, C2CD4C, TEX29, CHAMP1, NOMO1, KATNB1, UNC119, CNIH2, SFTPA2, ADAMTS10, FBXO21, NPM3, POLR1G, SLITRK4, LRFN3, NEFH, LENG9, TIMM8A, FLT3, USP11, BMP2, TRIB3, RCVRN, POLR3F, ENTPD6, CARMIL2, B3GNT4, CBLN4, ZNF57, NECAB3, SBK1, NXPH4, PRIM1, CDC50B, WNT3, NUP50, GRIK5, TRIP11, LMTK3, MEAK7, PANX2, GRB2, LRFN1, ZNF66, BEGAIN, PPM1E, ABCG4, HDAC5, PDXDC1, CCDC88C, HRK, CDKN3, CDK16, FGF14, L3MBTL1, FASTKD5, ARL2BP, TESC, CBX8, P3H3, FKRP, DCX, CABYR, MBTPS2, PIN1, ACSL4, QPCTL, FAM168A, CRHR1, RBBP9, SLC6A4, KL, KLHDC4, MAPK8IP1, GABARAPL1, XIAP, WIF1, PPP4R4, TMEM38A, MRPL42, DGKZ, UBE2G1, ZNF304, LOC122526780, NLGN2, TMEM62, RAC3, PRMT1, MRTFB, SRSF6, GCAT, RAB40C, VAMP1, KCNJ4, DCTN5, RANGRF, ZNF382, CLCN7, RRN3, KRT23, UBE2I, TM2D3, SPPL2C, VSIG10L, MAP1S, PHOSPHO1, SPRED1, MIEF2, CHRNA7, TUBG2, GLYR1, OBI1, GNB3, PRPF19, MAB21L1, BMP4, ALOX12B, PABPC1L2A, SULT4A1, NCAN, SMPD3, BCAT1, GALC, RAP1GAP2, DTX1, ZDHHC24, PPM1H, MBD1, GNS, KCNG1, GNAL, OTUB2, TMED3, CPNE6, CTXN1, C19orf73, SEZ6, TPBGL, CARS1, COX10, MAGEE2, MOB2, DLGAP4, GSK3A, DMWD, P4HA3, OCEL1, SPOP, TMOD2, KCNJ6, CYP24A1, SAMD10, HEATR3, MYH10, PIF1, SPTB, HACD3, CRB3, CHTF8, HLCS, PEX26, SLC35F4, VAC14, NIPSNAP1, SYN1, FGF22, SLITRK5, KCNA4, NXPH3, SMIM10L2B, AKAP1, GPR173, AP2A2, PPP6R1, KCTD2, GALR2, CDS2, STK24, SETBP1, PDZD9, CDYL2, GART, RASGRF1, MAP3K10, R3HDM2, TTLL12, TNFRSF13C, TOM1, ZNF219, CSNK1D, KRT17, SIRAL2, AP1B1, NLRP2, XBP1, GRIK4, CYB561, TOP1, TIAM1, ARL14EP, NPHS1, RAB6A, GRIA4, TSLIG3B, SBNO1, SNAP25, ELK1, RTF1, APLP2, SLC7A8, PHF20, PORCN, FAM171A2, PROSER3, CCDC47, FKBP11, DHRS11, TPX2, STRN4, N4BP1, MAGEE1, IL11, VSTM5, SLC35A2, SCAMP5, PRDM15, MYZAP, ZMYM3, MLX, SNAP29, KSR2, RETREG3, RAB3A, CDKN2D, ZSCAN5B, PPFIA3, RHNO1
Column: elife-70779-fig8-data2.xlsx-Raw_enrichment_results-Unnamed_771
Caption: of the adjusted p-value of each term. See also Figure 8—source data 1 and **Figure 8—source data 2**  Enrichment results of the genes in the consensus module (colored ‘turquoise’)

Paper: PMC9005191 (part 75 of 167)
